Paper: PMC6979283
Source: Rummagene, which extracts columns of genes from supplementary tables. Genes are given as human symbols even where the study used another organism, and not in the table's order.

Column: 12934_2020_1281_MOESM3_ESM.docx-1-Gene_Name
Caption: found in the sequenced genome of S. pasteurii as a gene cluster (Additional file **3**)  Additional file 3: Table S1. Detailed data of genes regulation and location which were related to ATPase and urease. Table S2. DEGs related to ribosome. Table S3. EDS analysis of lumpy substances in Fig. 5. Table S4. DEGs related to four enzymes of fatty acid degradation
Genes (40): MRPL1 MRPL10 MRPL11 MRPL12 MRPL14 MRPL16 MRPL18 MRPL19 MRPL2 MRPL20 MRPL21 MRPL22 MRPL23 MRPL24 MRPL27 MRPL28 MRPL3 MRPL30 MRPL33 MRPL35 MRPL36 MRPL39 MRPL4 MRPL9 MRPS10 MRPS12 MRPS14 MRPS15 MRPS16 MRPS17 MRPS2 MRPS6 MRPS7 RPL29 RPL7A RPS13 RPS19 RPS20 RPS3 RPS8
